Source: Rummagene, which extracts columns of genes from supplementary tables. Genes are given as human symbols even where the study used another organism, and not in the table's order.

Genes (5): DCX, F9, SLC10A7, ELANE, F2
Column: Table_1.docx-4-Electrodes

Paper: PMC13672606
